Paper: PMC9204015
Gene lists read by software from the paper's tables and supplementary files (Rummagene). Names were converted to human gene symbols, whatever the organism studied; row order is not kept.

Column: Table_2.xlsx-Sheet1-Gene
Caption: used to calculate the related gene expression levels. The primer sequences are listed in **Supplementary Table S2**  Click here for additional data file
Genes (8): ANGPTL4, CCL20, CLEC3B, F2, FETUB, IFNE, IGFBP1, TCN1

Column: Table_1.xlsx-Sheet1-SYMBOL
Caption: The SPRG list was retrieved from the HPA database (https://www.proteinatlas.org/humanproteome/blood+protein/secreted+to+blood) and is provided in **Supplementary Table S1**  Click here for additional data file
Genes (718): A1BG, A2M, ABO, ACE, ACE2, ACP3, ADA2, ADAM28, ADAMTS13, ADGRE3, ADGRE5, ADGRG1, ADIPOQ, ADM, ADM2, AFM, AFP, AGGF1, AGT, AHSG, AIMP1, ALB, AMBP, AMH, ANG, ANGPT1, ANGPT2, ANGPT4, ANGPTL1, ANGPTL2, ANGPTL3, ANGPTL4, ANGPTL6, ANGPTL8, ANXA1, ANXA2, AOAH, APCS, APOA1, APOA2, APOA4, APOA5, APOB, APOC1, APOC2, APOC3, APOC4, APOD, APOE, APOF, APOH, APOL1, APOL4, APOM, APOO, ART4, ASIP, ATRN, AVP, AZGP1, AZU1, BCHE, BDNF, BGLAP, BMP10, BMP2, BMP4, BMP6, BMP7, BMP8A, BMP8B, BPI, BTC, BTD, C16orf89, C1QA, C1QB, C1QC, C1QTNF1, C1QTNF12, C1QTNF2, C1QTNF3, C1QTNF5, C1QTNF6, C1QTNF7, C1QTNF9, C1R, C1RL, C1S, C1orf54, C1orf56, C2, C3, C4A, C4B, C4BPA, C4BPB, C5, C6, C6orf120, C7, C8A, C8B, C8G, C9, CALCA, CALCB, CAMP, CARTPT, CCDC126, CCDC134, CCDC3, CCK, CCL1, CCL11, CCL13, CCL14, CCL15, CCL16, CCL17, CCL18, CCL19, CCL2, CCL20, CCL21, CCL22, CCL23, CCL24, CCL25, CCL26, CCL27, CCL28, CCL3, CCL3L1, CCL4, CCL4L2, CCL5, CCL7, CCL8, CD14, CD163, CD40, CD40LG, CD55, CD5L, CD6, CETP, CFB, CFD, CFH, CFHR1, CFHR2, CFHR3, CFHR4, CFHR5, CFI, CFP, CGA, CGB1, CGB3, CGB5, CGB8, CHI3L1, CHI3L2, CHIT1, CKLF, CLCF1, CLEC18A, CLEC18B, CLEC18C, CLEC3B, CLU, CMA1, COLEC10, COLEC11, COLQ, COPA, CP, CPA3, CPAMD8, CPB2, CPN1, CPN2, CPQ, CREG1, CRELD2, CRH, CRHBP, CRISPLD2, CRP, CRTAP, CSF1, CSF2, CSF2RA, CSF3, CSH1, CSH2, CSHL1, CST3, CST7, CT55, CTF1, CTSB, CTSD, CTSW, CUTA, CX3CL1, CXCL1, CXCL10, CXCL11, CXCL12, CXCL13, CXCL14, CXCL16, CXCL17, CXCL2, CXCL3, CXCL5, CXCL6, CXCL8, CXCL9, DEFA4, DHRSX, DNASE1L3, EBI3, ECRG4, EDIL3, EDN1, EDN2, EDN3, EFNA1, EFNA4, EGFR, ELANE, EMC10, ENHO, ENTPD5, ENTPD6, EPO, ERAP1, ERAP2, EREG, ERFE, ERVMER34-1, ESM1, F10, F11, F12, F13A1, F13B, F2, F3, F5, F7, F8, F9, FAM177A1, FAM3B, FAP, FAS, FASLG, FBN1, FCER2, FCGR3A, FCGR3B, FCMR, FCN1, FCN2, FCN3, FCRL5, FETUB, FGA, FGB, FGF19, FGF21, FGF23, FGFBP2, FGG, FGL1, FGL2, FLT1, FLT4, FN1, FOLR1, FOLR2, FOLR3, FSHB, FST, FSTL1, FSTL4, FUCA2, GAL, GAS6, GC, GCG, GDF1, GDF11, GDF15, GDF2, GDF3, GDF5, GDF6, GH1, GH2, GHR, GHRL, GIP, GNLY, GNRH1, GNRH2, GPHA2, GPHB5, GPI, GPLD1, GPX3, GPX7, GREM1, GREM2, GRN, GRP, GSN, GUCA2A, GUCA2B, GZMA, GZMB, GZMH, GZMK, GZMM, HABP2, HAMP, HBEGF, HCRT, HGF, HGFAC, HLA-G, HMSD, HP, HPR, HPX, HRG, HTRA1, HYAL1, HYAL3, IAPP, IFNA1, IFNA10, IFNA13, IFNA14, IFNA16, IFNA17, IFNA2, IFNA21, IFNA4, IFNA5, IFNA6, IFNA7, IFNA8, IFNAR2, IFNB1, IFNE, IFNG, IFNK, IFNL1, IFNL2, IFNL3, IFNW1, IGF1, IGF2, IGFALS, IGFBP1, IGFBP2, IGFBP3, IGFBP4, IGFBP5, IGFBP6, IGFBP7, IGFBPL1, IGIP, IGLL1, IGLL5, IL10, IL11, IL12A, IL12B, IL13, IL15, IL15RA, IL16, IL17A, IL17B, IL17C, IL17D, IL17F, IL18, IL18BP, IL19, IL1A, IL1B, IL1R1, IL1R2, IL1RAP, IL1RN, IL2, IL20, IL21, IL22, IL22RA2, IL23A, IL24, IL25, IL26, IL27, IL3, IL31, IL32, IL33, IL33R, IL34, IL36A, IL36B, IL36G, IL36RN, IL37, IL38, IL4, IL40, IL4I1, IL4R, IL5, IL6, IL6ST, IL7, IL9, INHA, INHBA, INHBB, INHBC, INHBE, INS, INSL3, INSL4, INSL5, INSL6, ISG15, ITIH1, ITIH2, ITIH3, ITIH4, ITIH5, ITIH6, ITLN1, JAM3, JCHAIN, KL, KLK15, KLKB1, KNG1, LBP, LCAT, LEAP2, LECT2, LEP, LEPR, LGALS1, LGALS3, LGALS3BP, LGALS9, LGI2, LHB, LILRA2, LILRA5, LIPC, LIPG, LIPH, LPA, LPL, LRG1, LTA, LTBP3, LY86, LY96, LYZ, MAN2B2, MANF, MASP1, MASP2, MBL2, MDK, MET, METRNL, METTL9, MFGE8, MGP, MIA, MIF, MLN, MMP25, MMP9, MST1, MTCL2, MYDGF, MZB1, NAMPT, NAXE, NELL2, NICOL1, NMB, NODAL, NOG, NPC2, NPPA, NPPB, NPPC, NPTX2, NPW, NPY, NRG1, NRG2, NRTN, NUCB1, NUCB2, OIT3, ORM1, ORM2, OSM, OXT, PCDH12, PCSK1N, PCSK5, PCSK9, PDGFA, PDGFB, PDGFC, PDGFD, PF4, PF4V1, PGF, PGLYRP1, PGLYRP2, PI16, PI3, PIBF1, PILRA, PINLYP, PKDCC, PLA2G12A, PLA2G12B, PLA2G2A, PLA2G3, PLA2G7, PLA2R1, PLAT, PLAU, PLG, PLGLB1, PLGLB2, PLTP, PMCH, PNOC, POMC, PON1, PON2, PON3, PPBP, PPIA, PPIB, PPY, PRADC1, PRL, PROC, PROK1, PROK2, PROS1, PROZ, PRSS23, PRSS33, PRSS57, PRTN3, PTGDS, PTH, PTK7, PTN, PTX3, PYY, PZP, QPCT, RARRES2, RBP4, REN, RETN, RETNLB, RLN1, RLN2, RLN3, RNASE2, RNASE3, RNASE4, RNASE6, RNASET2, RNLS, RSPO3, RSPRY1, S100A12, S100A8, S100A9, SAA1, SAA2, SAA4, SCG2, SCG5, SCGB3A1, SCPEP1, SCT, SCUBE1, SCUBE2, SCUBE3, SDC1, SDC4, SELENOP, SEMA3F, SEMA3G, SERPINA1, SERPINA10, SERPINA11, SERPINA3, SERPINA4, SERPINA5, SERPINA6, SERPINA7, SERPINA9, SERPINC1, SERPIND1, SERPINE1, SERPINF1, SERPINF2, SERPING1, SHBG, SLAMF1, SLPI, SMPD1, SMPDL3A, SMPDL3B, SOD3, SORL1, SPARC, SPINK2, SPINK8, SPINT1, SPOCK1, SPOCK2, SPON1, SPON2, SPP1, SPP2, SPX, SRPX2, SST, ST6GAL1, SVBP, TAC1, TAC4, TCN1, TCN2, TEK, TF, TFF3, TFPI, TFRC, TGFA, TGFB1, TGFB2, TGFB3, TGFBI, TGFBR3, THPO, THSD7A, TIMP1, TNF, TNFAIP6, TNFRSF18, TNFRSF1A, TNFRSF1B, TNFRSF6B, TNFSF10, TNFSF11, TNFSF12, TNFSF13, TNFSF13B, TNFSF14, TNFSF15, TOR2A, TPSAB1, TPSB2, TSHB, TSLP, TTR, UCN, UCN2, UCN3, UTS2, VASH1, VASH2, VCAN, VEGFA, VEGFB, VEGFC, VEGFD, VGF, VIP, VMO1, VSTM1, VTN, VWF, WDR25, XCL1, XCL2, XYLT1, XYLT2
